Paper: PMC9613433
Source: Rummagene, which extracts columns of genes from supplementary tables. Genes are given as human symbols even where the study used another organism, and not in the table's order.

Column: sfac130.nxml--Gene
Caption: mutation, several other common SLE risk alleles were identified in all three patients (Table **5**)  Common SLE risk variants identified in patients by WESC1QTNF12SLC29A3TAOK3PLD2ANKRD27UHRF1BP1CXorf21CD58TRAF3NCF2CDKN1BIFIH1
Genes (12): ANKRD27 C1QTNF12 TAOK3 CDKN1B TASL TRAF3 IFIH1 NCF2 PLD2 BLTP3A CD58 SLC29A3
